Paper: PMC4643081
Gene lists read by software from the paper's tables and supplementary files (Rummagene). Names were converted to human gene symbols, whatever the organism studied; row order is not kept.

Column: ijmsv12p0905.nxml--Target
Caption: was treated with DNase. The amount of DNase-treated RNA was measured using a NanoDrop **1**  PCR primers used in the experimentsMMP-1MMP-2MMP-3MMP-13MMP-14TIMP-1TIMP-2TIMP-3TIMP-4GAPDH
Genes (8): TIMP1, MMP13, MMP2, MMP14, GAPDH, TIMP3, TIMP4, MMP3
